Paper: PMC10634981
Gene lists read by software from the paper's tables and supplementary files (Rummagene). Names were converted to human gene symbols, whatever the organism studied; row order is not kept.

Column: media-2.xlsx-Supplementary_Table_5-Table_S5_Gene-tissue_pairs_that_are_significantly_PFDR_0_05_associated_with_FgRI-D_identified_by_S-PrediXcan; media-2.xlsx-Supplementary_Table_5-Unnamed_1
Caption: five quantitative language/reading measures, three educational traits, and two language-relevant neuroimaging endophenotypes (Fig. 1B, **Table S1**)
Genes (262): ABITRAM, ACAD10, ADAR, ADD1, ADORA2B, ADRA2C, ALDH2, ALDOA, AMT, ARFGEF2, ARIH2, ARL14EP, ASPHD1, ATP6V0A2, ATRIP, B3GAT1, BABAM2, BBS1, BCAP29, BCS1L, BLTP3B, BOLA2, C11orf52, C15orf40, CCDC171, CCDC71, CCDC77, CCM2, CCS, CD2BP2, CDH12, CDIPT, CERS2, CFAP68, CHMP4A, CHST9, CILP2, CIP2A, CNOT9, COG5, COMMD7, COX5A, CPLX3, CRAT, CREB3L4, CRYAB, CSE1L, CSF3, CSK, CTSF, CTSK, CTSS, CUL3, CWF19L1, CXXC5, CYB561D1, CYP27A1, DAG1, DALRD3, DDX27, DHRS11, DIXDC1, DNAJC6, DNMT3B, DOC2A, DPP3, DRC8, EIF2B1, EIF4E, EIPR1, ELP1, ERBB2, EZH2, FBXL20, FDXACB1, FHIP1A, FKBP2, FOXO3, FRRS1L, FSHB, GAB2, GATB, GDPD3, GGNBP2, GHRL, GLI4, GMPS, GNAQ, GNAZ, GOLPH3L, GPATCH11, GPIHBP1, GPM6A, GPR17, GPR22, GSDMA, GTF2H3, H4C8, HAPLN4, HAUS4, HBP1, HECTD4, HNRNPD, HORMAD1, HS6ST3, IER3IP1, IER5L, IHO1, IKZF3, IL20RB, ILF3, IMPDH2, INKA1, KCNN3, KDM5A, KHDC1L, KIAA1143, KIF22, KIF3B, KLHDC8B, LAYN, LRP8, LY6H, MAP1LC3B, MAPK1, MAPK3, MARK3, MARS2, MCL1, MED1, MED24, METTL21A, MLLT11, MMAB, MON1A, MRM1, MRPL11, MST1, MYBPC2, MYO19, MYO5A, NAGS, NANS, NCAN, NCK1, NCKIPSD, NCOR1, NDUFAF3, NOL4L, NPIPB13, NT5C2, NUP210L, OLFML2A, PANK2, PBXIP1, PCCB, PDCD11, PDE4A, PELI3, PGAP3, PI4KB, PIAS2, PIGW, PIH1D2, PIK3CG, PLCD4, PLCL1, PLEKHO1, PMVK, POT1, PPIA, PPL, PPP1R1B, PPP2R1B, PPP2R3A, PRKAR2B, PSMD4, PSMD5, PTPA, PTPN21, PTPN23, PTPRF, QNG1, RABEPK, RAD9A, RBM23, REEP3, REM1, RFTN2, RFXANK, RHPN1, RILPL1, RMI1, RNF24, RPS6KB1, RSPH14, SCAMP2, SCAP, SDHD, SEMA3F, SEPTIN1, SETDB1, SEZ6L2, SF3B1, SH2B3, SH3D19, SH3GLB2, SLC27A3, SLC33A1, SLC35B4, SLC35G2, SLC39A1, SLC4A1AP, SLC4A2, SLC5A11, SLC67A2, SLC6A13, SLX1A, SLX1B, SMARCA4, SNAPIN, SPATA7, SPINK8, SRPK2, STAC2, STARD3, STAU1, STK25, SULT1A3, SYPL2, SZT2, TCAIM, TCAP, TCTN2, TIMM29, TMED2, TMEM245, TRMT61A, TSSK6, TTC19, TTLL4, UBA7, USP37, WDR6, WNT10A, WNT6, YJEFN3, ZBTB38, ZDHHC24, ZDHHC8, ZKSCAN7, ZNF142, ZNF143, ZNF491, ZNF501, ZNF502, ZNF660, ZNF696, ZNF804A, ZNF852, ZNFX1, ZNHIT3

Column: media-2.xlsx-Supplementary_Table_17-Unnamed_3
Caption: five quantitative language/reading measures, three educational traits, and two language-relevant neuroimaging endophenotypes (Fig. 1B, **Table S1**)
Genes (461): ABCG2, ABLIM3, ABTB2, ACE, ACTR3, ADARB1, ADCY2, ADGRD2, ADH7, ADORA1, AFAP1, AFAP1L1, AGO2, AGPAT2, AHDC1, AKAP6, ALDH1L1, ALDH8A1, ALX4, AMPD3, AMT, ANKDD1A, ANKS3, APBB2, APC2, APOM, ARFIP1, ARHGAP39, ARHGEF10, ARHGEF17, ARHGEF28, ARID1B, ARID4B, ASB1, ASB13, ASPH, ATF7, ATP13A3, ATP5PD, ATRNL1, AUTS2, AXL, AZI2, B3GLCT, BAAT, BAG6, BCKDHB, BMP7, BNC2, BRME1, C16orf95, C19orf25, C5orf47, C8orf33, CABLES2, CACNA1C, CACNA2D3, CADM1, CAMSAP3, CAMTA1, CASS4, CATSPERE, CBFA2T2, CCDC178, CCDC92, CD300LD, CDC40, CDC42BPB, CDC42SE2, CDCP1, CDH4, CELA3B, CEP112, CEP85L, CERS1, CFAP161, CFAP298, CFAP52, CFAP70, CHAMP1, CHD5, CHST15, CKAP2, CLASP1, CLEC18C, CLMP, CMC1, CMIP, CNBD1, CNFN, CNTNAP2, COL21A1, COL25A1, COLQ, CORIN, COTL1, CPAMD8, CPT1A, CPXM2, CREB5, CREBBP, CRLS1, CRTC1, CSE1L, CSGALNACT1, CSMD2, CSNK1G1, CUZD1, CYFIP2, CYP4F22, CYTH3, DAGLA, DCC, DCSTAMP, DDX25, DEFB124, DGCR2, DHRS11, DHX37, DIP2A, DIP2C, DIS3L2, DNAAF8, DNAH10, DNAJA3, DNAJC8, DNAJC9, DOCK1, DOCK7, DOCK9, DPF2, DPP3, DPP8, DPYS, DRC11, DRD3, DRICH1, DSTN, DSTYK, DYNC1H1, DYRK1A, EBF3, ECE2, EDRF1, EFCAB6, EGFR, EIF2B5, EIF5B, ELAVL3, ELFN2, ELP3, ENDOG, ENTHD1, ENTPD4, ENTPD8, EPHA8, EPPK1, ERBIN, ERC2, ESYT2, EVX1, EXOC3, EXOC7, F13A1, FAIM, FAIM2, FAM149B1, FAM153A, FAM186A, FAM24B, FANCI, FBF1, FBXL18, FBXO25, FDX2, FER1L6, FGFRL1, FHIP2A, FMN1, FNBP1, FNDC9, FOXA2, FOXF1, FOXRED1, FSTL4, GABBR2, GALK2, GBX1, GDF1, GDPD5, GGNBP2, GLDN, GLI3, GLIS1, GLMN, GMDS, GNAL, GNB1L, GNG7, GPRIN3, GRAMD4, GSE1, H1-10, HACD3, HBM, HIVEP3, HMGB1, HPSE2, HS3ST1, HSPG2, HTR3E, IARS1, IER2, IFT140, IFT81, IKZF3, IL10RB, IL32, IL40, IMMT, IRAG1, ISCA2, ISM2, JAM3, JCAD, KCNJ2, KCNJ6, KCNK5, KCNN3, KCTD2, KDM5A, KDM8, KIAA0930, KIF13A, KIF24, KLHL14, KMT2C, KRTAP4-2, LATS2, LCE2D, LDLRAD4, LETM1, LIMCH1, LMX1A, LONRF2, LRMDA, LRRC41, LTBP2, MAEA, MAP6, MARK3, MAT1A, MBOAT1, MBP, MBTPS1, MC3R, MCM5, MEF2A, MERTK, MFSD2A, MGAT4B, MGLL, MLLT1, MS4A8, MSI2, MTCH1, MTHFD2, MYBPH, MYO1C, MYPOP, NAV1, NCF4, NCKAP1L, NCOA6, NELFB, NEURL1B, NFIA, NFIC, NHLRC2, NICN1, NINL, NKD2, NPC2, NSMCE1, NTM, NTN1, NUP214, OSGIN1, OTUD7A, PCTP, PDE6A, PEDS1, PEDS1-UBE2V1, PFKFB3, PHF21A, PI16, PIGS, PIK3CB, PISD, PKNOX2, PLCG2, PLEKHA6, PLEKHM2, POC1A, POLG, POU2AF3, PPFIA3, PPP1R8, PPP3CC, PPP6R3, PRKAG2, PRPSAP1, PRPSAP2, PRRC2B, PSMA1, PTK2, PTPN3, PTPN9, PTPRE, PTPRJ, PTS, PUS3, R3HCC1L, RAB26, RAB31, RAD54L, RAI14, RAVER1, RBM34, RCL1, REM1, REXO1, RFTN1, RFX1, RGS12, RIN2, RINL, RLN3, RNF17, RNFT2, RORA, RPAP2, RPS6KA2, RPS6KA5, RPTOR, RSRP1, RUNX3, RUSF1, SAFB, SBNO1, SBNO2, SCAPER, SCUBE1, SDHA, SDK2, SEC63, SFI1, SH2D4B, SH3BP2, SH3BP5, SH3GL1, SH3RF3, SIL1, SIM2, SLC14A2, SLC22A23, SLC24A1, SLC2A7, SLC37A2, SLC49A4, SLC4A5, SLC5A9, SLC6A12, SLC7A5, SMARCA4, SMARCD3, SMOC2, SMYD3, SORCS2, SORCS3, SPATA6, SPOUT1, SPTBN1, SPTLC1, SQSTM1, SREBF1, SRGAP3, SSH2, STK3, STRBP, STUM, SUN1, SYN3, SYNDIG1, SYNJ2, TASP1, TBC1D1, TBCEL, TENM3, TENT4A, TERB2, TESC, TEX36, TFEC, TFRC, TMEM132B, TMEM163, TMEM183A, TMEM51, TMEM80, TMEM8B, TMIE, TNK2, TNPO3, TOM1L2, TOMM20, TRAPPC9, TSNARE1, TTC29, TTF1, TVP23A, TYK2, UBAP1, UBE2G2, UBE2V1, UGT1A10, UGT1A3, UGT1A4, UGT1A5, UGT1A6, UGT1A7, UGT1A8, UGT1A9, UMAD1, UNC5B, UQCC5, USP34, VAV1, VGLL4, WDR27, WDTC1, WFDC1, WFDC3, WFS1, WNK1, WNT5B, WNT7B, WWC2, XPO7, XYLT1, YAP1, YARS1, ZC3H7A, ZNF335, ZNF385D, ZNF423, ZNF516, ZNF704, ZNF891, ZNG1B, ZSWIM8

Column: media-2.xlsx-Supplementary_Table_18-Unnamed_3
Caption: five quantitative language/reading measures, three educational traits, and two language-relevant neuroimaging endophenotypes (Fig. 1B, **Table S1**)
Genes (328): ABCE1, ABHD3, ADRA2A, ADSL, AGO1, AGO3, AIDA, AKAP8, AKAP8L, ALG9, AMPH, AMY1A, AMY1B, AMY1C, AMY2A, AMY2B, ANAPC10, ANK2, ANO10, ANO3, ANXA2, ARSJ, ASAP2, ASIC2, ATG10, ATP1A3, ATXN10, BAP1, BBIP1, BCAP29, BCAR3, BCL2, BIRC2, BRAF, BRD4, BROX, BUD23, C1QTNF5, CACNA2D1, CADPS, CADPS2, CALN1, CAPN5, CAPS, CATSPERH, CCNJL, CDC27, CDCA5, CDH10, CEBPD, CEMIP2, CEP41, CEP57L1, CFAP68, CHAF1A, CHODL, CLSTN1, COG5, CORO2B, CR2, CSMD2, CTNNBL1, CTNND2, CXCL13, CXCL3, CYRIB, DAPP1, DGCR8, DHRS12, DLGAP1, DNAH1, DNAJB4, DTNA, DUS4L, DYNC1H1, DYSF, E2F6, EFCC1, EHBP1, ELAVL4, ELN, ELP6, ENTHD1, EPSTI1, ERBB4, ESCO1, EXOC6B, EXTL1, FAAH, FAF2, FAM117A, FAM177B, FAU, FBXL19, FBXW7, FDXACB1, FERMT2, FGF12, FGF14, FHL3, FHOD3, FIBCD1, FIBIN, FIRRM, FNBP1L, FRMD8, FUBP1, FUT5, FZD3, GALNT10, GALNT2, GBP2, GBP4, GBP5, GBP7, GCNT2, GDAP1, GDF6, GGT7, GINM1, GIPC2, GK2, GLI3, GLYCTK, GP9, GPR22, GPT2, GRIK5, GTF3C5, HDIP1, HEG1, HERC5, HIVEP2, HSD17B4, HSD3B7, HSDL2, IGFL2, IGFL3, IGFL4, IL7, INPP5F, JMJD6, KAT7, KATNA1, KCNA4, KCND2, KCNE4, KIAA1143, KIAA1958, KIF15, KIF18A, KIFAP3, KLHL18, LARGE1, LDHD, LEMD3, LIMK1, LYST, MAGI2, MAL, MAP2, MATR3, MCM4, MCMBP, METTL23, MFRP, MFSD11, MIB1, MIGA1, MMP9, MPND, MRPL49, MRPS5, MYH3, MYL4, MYLK3, NADK2, NCOA6, NDUFA11, NEB, NEXN, NWD2, ORAI3, OTUD4, OTX1, PACSIN1, PAIP2, PCCB, PCDH9, PDCD4, PDZD2, PHACTR1, PHF7, PLAAT2, PLAAT3, PLAAT4, PLAC8L1, PLXDC2, POU2F2, PPIL4, PPM1M, PPP2R1B, PRDM10, PRDM2, PRKDC, PROM2, PSTPIP2, PTPN23, PTPRD, RABAC1, RANBP1, RANBP3, RASSF3, RBFOX2, RBL1, RIF1, RNF133, RNF148, RNF220, RNF26, RNF44, RNPC3, ROBO2, SAMHD1, SAXO6, SCAP, SCYL3, SEC23IP, SEC24D, SEMA3G, SEMA6D, SERP2, SESN1, SETD1A, SF3A3, SGMS2, SGSM3, SH3GL1, SH3RF2, SHOC2, SIK2, SIL1, SIPA1L1, SKP2, SLC12A5, SLC16A1, SLC1A1, SLC27A6, SLC2A5, SLC30A2, SLC35B1, SLC4A10, SLC4A4, SLIT2, SLITRK1, SMAD9, SNRK, SNRPD1, SORCS2, SPIDR, SPOP, SRSF2, ST7, STAC, STAG1, STX1A, STX1B, SYT6, SYVN1, TAC4, TBC1D23, TBX1, TDRD3, TDRD7, TFAP2D, TGM4, THSD7B, TLE3, TLR9, TM7SF2, TMEM123, TMEM42, TMEM53, TMOD1, TNFRSF21, TNRC6B, TNS1, TP53INP2, TPD52, TRIM63, TRIM71, TRMT2A, TTC6, TWF2, UBE2V2, USP33, USP54, UTP11, VAPA, VMAC, VOPP1, VPS51, WDPCP, WDR59, WDR82, WIZ, ZBBX, ZBTB20, ZBTB34, ZDHHC8, ZFHX2, ZFHX4, ZFPL1, ZNF197, ZNF2, ZNF205, ZNF213, ZNF35, ZNF407, ZNF501, ZNF502, ZNF514, ZNF521, ZNF574, ZNF638, ZNF660, ZNHIT2, ZNRF1

Column: media-2.xlsx-Supplementary_Table_19-Unnamed_3
Caption: five quantitative language/reading measures, three educational traits, and two language-relevant neuroimaging endophenotypes (Fig. 1B, **Table S1**)
Genes (556): AATF, ACOXL, ACVR1, ADAMTS17, ADAMTS2, ADAMTSL1, ADARB2, ADCYAP1, ADGRB3, ADGRL2, AFF2, AFF3, AGAP1, AGXT2, AHRR, AK8, AKAP19, ALDH1A2, ALK, AMPD3, ANGPT1, ANKRD11, ANKS1A, ANKS1B, ANKS3, ANTXR2, ANXA2, AP5Z1, ARAP2, ARFGEF1, ARHGAP26, ARL13B, ARMH3, ARPP21, ARSI, ASAP3, ASIC2, ASPG, ASTN2, ASXL2, ASXL3, ATP11B, ATP13A3, ATP13A5, ATP6V0A1, ATP9A, ATRNL1, AXIN2, BACH2, BARX2, BBS9, BBX, BCL11B, BCL9L, BEND4, BPIFC, C11orf87, C12orf42, C1orf35, C5orf63, CACHD1, CACNA1E, CACNG2, CADPS2, CAPZB, CASZ1, CCDC158, CCDC171, CCDC178, CCDC85A, CCSER1, CCT8, CDC27, CDH2, CDH22, CDH23, CDH3, CDHR3, CDK14, CDKAL1, CDKL5, CDS2, CDX2, CELF2, CEP170, CEP95, CFAP20DC, CHMP2B, CHRNB4, CILK1, CLCN2, CLDN12, CLMN, CLSTN2, CMC1, CMSS1, CNIH3, CNTN6, COL10A1, COL15A1, COL23A1, COL4A6, COL8A1, COLQ, COX6C, CP, CPA3, CPM, CPNE7, CSPP1, CSRNP3, CTBP2, CTNNBL1, CTPS2, DACH2, DCSTAMP, DENND1A, DES, DGKB, DGKG, DHRS4L2, DIAPH3, DLG2, DNAH11, DNAJC3, DNM3, DNPEP, DOC2B, DOCK2, DOCK3, DOCK4, DPH5, DPP10, DPYS, DROSHA, DSCAML1, DTL, DUSP6, DYNC1I1, EBF1, EBF3, EDA, EFR3B, EGLN3, EIF2B5, ELAVL2, ELMO1, ELP4, EMCN, EPHA3, EPHA5, EPHA6, EPHA7, EPM2A, ERC2, ERI3, ESRRB, ETS1, EVX2, EXOC4, EXT1, EYA4, EYS, FAM107B, FAT3, FGF14, FHOD3, FILIP1L, FKBP5, FMN1, FOCAD, FOXB1, FOXN3, FOXP1, FREM1, FREM2, FRMD4B, FRMPD1, GABBR1, GAD1, GALC, GALK1, GALNT10, GALNT13, GALNT14, GAREM1, GASK1B, GCDH, GKAP1, GLCCI1, GLI2, GLI3, GLIS1, GLP2R, GLRX, GNAQ, GPATCH2, GPC3, GPC4, GPD2, GPR156, GPR39, GREB1L, GRID1, GRIK3, GRIK4, GRIN2B, GRM7, HABP2, HAO1, HDAC9, HEATR5A, HGD, HHIP, HIBADH, HID1, HLA-C, HMGCLL1, HOXA3, HOXD9, HPSE2, HS3ST4, HS6ST2, ICA1, IGF1, IGFBP2, IGSF9B, IKZF2, IL1RAP, IL1RAPL2, IMMP2L, INO80D, INPP5A, INSYN2B, INTS10, IQCH, IQCJ-SCHIP1, ITGA4, ITGB4, ITGBL1, IZUMO3, JAZF1, KCND2, KCNH7, KCNIP1, KCNJ6, KCNMB2, KCNQ1, KDM3A, KHDRBS3, KIF16B, KIRREL3, KLHL14, KPNB1, KRT222, KYNU, LAMA4, LCLAT1, LDLRAD3, LDLRAP1, LHFPL1, LHFPL3, LINGO1, LIPC, LIPG, LMAN1, LMO3, LONP2, LPAR6, LPP, LRP8, LRRC4C, LRRC7, LRRIQ3, LRRN2, LRRN3, MACROD1, MAD1L1, MAML2, MAP2K5, MAST4, MBNL2, MCC, MCTP1, MDGA2, MED27, MEF2C, MEGF9, MEIS1, METTL15, METTL8, MGMT, MGST1, MKNK1, MMS22L, MPPED2, MRPS18A, MRPS6, MSI2, MSR1, MTERF1, MTPAP, MVB12B, MYOF, NAV2, NCAM1, NCKAP5, NCOA2, NDST3, NDST4, NECTIN1, NEDD4, NEGR1, NEIL3, NELL2, NEUROG2, NFASC, NFE2L2, NKAIN2, NKAIN3, NOX3, NOX4, NPSR1, NRG3, NRXN1, NSD3, NT5DC1, NUP35, NUP88, NUP93, NXPH1, NYAP2, ODF1, OLA1, OPHN1, OR2H2, OTOP3, PACSIN2, PALLD, PARG, PAX6, PAX8, PBX1, PBX3, PCCA, PCDH7, PCDH9, PDE11A, PDE4D, PDGFC, PDGFRL, PDSS2, PDZRN4, PEPD, PEX11G, PEX14, PGAP1, PGCKA1, PHAX, PHF20L1, PIK3AP1, PITPNC1, PKM, PKNOX2, PLA2G6, PLAGL1, PLCL1, PLCL2, PLEKHA5, PLEKHA6, PLXNA4, PMFBP1, POLR2M, POU2AF1, POU2F2, PPP1R3A, PPP2CB, PPP3CA, PPP3CB, PPTC7, PRDM16, PRDM8, PRELID2, PRICKLE2, PRIM2, PRKCA, PRKCH, PRMT8, PROX1, PSD3, PTER, PTPRM, PXDNL, RAB11FIP2, RABEP1, RALYL, RAPGEF3, RARB, RASAL2, RB1, RBFOX2, RBM19, RBM27, RBM46, RBPJ, RCN1, RCOR1, RFX3, RGPD2, RGS17, RGS5, RHOBTB3, RHOG, RMDN2, RNF145, RNH1, RUNX1, RYR2, SAFB, SAXO5, SCAI, SCAPER, SCFD2, SCRT2, SDK1, SDK2, SEL1L3, SEMA5A, SEMA6A, SEPTIN7, SHC4, SHISA6, SIM1, SIPA1L3, SLC15A5, SLC24A4, SLC35F3, SLC35F5, SLC48A1, SLC5A3, SLC6A9, SLIT2, SLIT3, SMAD1, SMAD7, SMARCA2, SMARCE1, SMIM14, SMURF2, SNTB1, SNTG1, SOBP, SOX5, SPATA22, SPIDR, SPRY1, SPRY3, SPRY4, ST6GALNAC3, STAT3, STEAP1B, STX8, SUPT3H, SVBP, SYT2, SYT9, TAB2, TAF4B, TAFA4, TANC1, TANGO6, TAS2R1, TBC1D16, TBC1D22A, TBCA, TCF12, TCF20, THBS4, THSD4, TLL1, TLL2, TM9SF4, TMEM131L, TMEM132D, TMEM178B, TMEM179, TMEM232, TMPRSS15, TNC, TNIK, TOP2B, TOX, TOX3, TPK1, TPRG1, TPTE, TRPM3, TRPV3, TSHZ3, TSNAX, TSPAN9, TTC29, TTC6, TTLL5, TTN, UBALD1, ULK4, UMAD1, UNCX, UPK2, USP46, UST, UVSSA, VAT1L, VLDLR, VPS35L, VPS41, VPS50, VPS53, VRK2, VTI1A, VWA8, WARS2, WDR41, WDR45, WDR75, WNK1, WNT2, WSCD1, XIRP2, XKR4, XRCC5, XRRA1, YTHDF3, ZC3H3, ZDHHC1, ZFAND1, ZFHX4, ZFPM2, ZFYVE1, ZHX3, ZMAT4, ZMYND11, ZNF257, ZNF365, ZNF385D, ZNF430, ZNF462, ZNF516, ZNF536, ZNF611, ZNF674, ZNF704, ZNF730, ZNF850, ZNF891

Column: media-2.xlsx-Supplementary_Table_20-Unnamed_3
Caption: five quantitative language/reading measures, three educational traits, and two language-relevant neuroimaging endophenotypes (Fig. 1B, **Table S1**)
Genes (815): AATF, ABCA4, ABCB5, ABCC1, ABL1, ACLY, ACSF3, ACSM3, ADAM12, ADAMTSL5, ADAP2, ADCK1, ADGRE3, ADGRL1, ADGRL3, ADGRV1, ADK, ADSS1, AFDN, AFG3L2, AGBL1, AGXT, AJUBA, AKAP7, ALDH6A1, ALOX15B, AMH, ANK1, ANK2, ANKDD1B, ANKEF1, ANKRD24, ANKRD30BL, ANKRD31, ANKRD36C, ANKRD44, ANO6, AP1M2, APBB2, APRT, AQP12B, ARFGAP2, ARHGAP15, ARHGAP23, ARHGAP24, ARHGAP32, ARHGAP39, ARHGAP8, ARHGAP9, ARID2, ARL15, ARL17A, ARL17B, ARSB, ASPA, ASTN2, ATAD3C, ATF7, ATG10, ATG4D, ATL3, ATP10D, ATP2A1, ATP2B4, ATP6V1B1, ATP6V1H, ATP8B3, ATXN7L3, AXIN1, B3GNT9, B9D2, BACH1, BACH2, BANK1, BANP, BAZ1B, BAZ2B, BBOF1, BBX, BCAS2, BCAT1, BCL7A, BCR, BDP1, BECN1, BMERB1, BMP3, BMPR2, BNC2, BOP1, BSN, BSPH1, C16orf95, C18orf63, C1QL4, C1QTNF6, C2CD4C, C5orf34, CACNA1I, CALN1, CAMK2B, CAPZB, CARD14, CASC3, CASP7, CASQ2, CATSPERB, CATSPERG, CBFA2T3, CBX5, CCDC117, CCDC138, CCDC144A, CCDC178, CCDC42, CCL1, CCL13, CCL2, CCT6B, CD101, CDC23, CDC37, CDH13, CDH6, CDH8, CDH9, CDK10, CDKAL1, CDR2L, CELF4, CEP192, CEP70, CEP85, CERS1, CES5A, CFAP251, CFAP74, CHD5, CHSY3, CLEC17A, CLMP, CLSTN1, CLSTN2, CLUL1, CMYA5, CNTLN, CNTNAP1, CNTNAP2, CNTNAP5, COA8, COG4, COL23A1, COLEC12, COMP, COPS3, COPS4, CORIN, COX10, CPN2, CPT1C, CRACD, CREBBP, CRHR1, CROCC, CRYBG2, CSDE1, CSMD3, CSNK1A1, CSTPP1, CUBN, CXCL13, CXCL17, CYP2B6, CYP4B1, CYTH1, CZIB, DAAM1, DACT1, DAGLB, DAZAP1, DAZAP2, DCAF4L1, DDC, DDIT3, DDX52, DEDD, DENND1A, DGCR2, DHRS7B, DHX37, DIP2B, DIP2C, DIRAS1, DLG1, DLG4, DLGAP1, DMAC1, DMRT3, DNAAF10, DNAAF19, DNAH11, DNAH17, DNAH9, DNASE2, DNM1L, DOC2B, DOCK10, DOCK6, DOK7, DPP6, DR1, E2F5, ECH1, EDEM2, EEIG1, EFCAB5, EFTUD2, EGLN3, EIF4G3, ELAVL3, ELOVL7, EMG1, EML3, ENOSF1, EPHA5, ERC1, ERC2, ERI3, ESR2, EVI5L, EZH1, F7, FAHD2A, FAIM2, FAM110B, FAM13A, FAM151B, FAM186A, FAM187A, FAM227A, FAM81B, FANCD2, FANCE, FARP1, FBLN2, FBXL2, FBXO22, FBXO27, FERRY3, FGD4, FGD5, FGF5, FKBP6, FKBP8, FLII, FLT4, FMO5, FNDC8, FOCAD, FRAS1, FRMD5, FSD1, FSIP1, FTO, FUT5, G3BP2, GAA, GABRB1, GABRG3, GALNS, GALNT18, GALNT9, GALNTL6, GC, GCH1, GCNT2, GDNF, GFY, GGT6, GLI2, GLI4, GLT6D1, GNAL, GNG2, GOLGA3, GPR137C, GPR139, GPT, GRAMD2B, GRIK3, GRIK5, GSTT2, GTF2H5, GTF2IRD2B, GTSF1, GUCY2D, GZMM, H1-7, H6PD, HAO2, HDAC4, HDLBP, HEATR9, HGH1, HHAT, HIC2, HID1, HLA-DRB1, HLA-DRB5, HMCN2, HORMAD2, HOXC4, HOXD8, HPSE, HPSE2, HSF1, HSPB6, HSPG2, HTRA3, HUS1, ICAM3, IFT140, IGDCC3, IGFBPL1, IGFL2, IGLON5, IL12RB1, IL17RA, IL26, IMMP2L, IMPA2, IMPG1, INO80, INPP4B, INSR, INSRR, IPO9, IQGAP2, ITFG1, ITPKC, JAKMIP1, JMY, JSRP1, KALRN, KANK2, KAT8, KCNA2, KCNAB2, KCNB2, KCNMA1, KCNQ4, KDELR2, KDM2A, KDM4A, KDM4C, KDM5B, KIAA0825, KIAA1328, KIAA1958, KICS2, KIF5A, KLC1, KLF1, KLF16, KLHDC4, KLHL17, KLHL26, KLK15, KRABD2, KRT2, KRT23, KRT32, KRT6C, KRT7, KRT76, KRT8, KRT86, KRTAP2-1, KRTAP3-1, KRTAP9-1, KRTAP9-7, L3MBTL4, LAMA1, LAMA5, LANCL2, LARGE1, LARS2, LEF1, LEMD3, LHFPL3, LIMK1, LIN28B, LMNB2, LNX1, LPAR1, LPCAT1, LPCAT3, LRIG2, LRP3, LRRC20, LRRC37A, LRRC37A2, LRRC8D, LRRFIP1, LRRTM4, LSG1, LSR, LYPD6B, M1AP, MACROD2, MAD1L1, MAGI1, MAGI2, MAGI3, MALRD1, MAN1C1, MAP2K4, MAP4, MAP6, MAPT, MARCHF2, MASTL, MBD6, MBP, MC1R, MCF2L, MDGA2, ME3, MEAK7, MED16, MED21, MEDAG, MEF2A, MEFV, MEIS1, MFSD1, MFSD6, MGAM, MICU2, MINDY2, MINDY4, MKX, MLLT1, MLLT10, MOK, MPP2, MPPE1, MPRIP, MROH1, MROH7, MRPL1, MRTFB, MSI2, MSR1, MTERF4, MTHFD2L, MTMR12, MTUS1, MVP, MYH10, MYH14, MYO15A, MYO16, MYO18A, MYO7A, MYO9A, MYOM3, MYPOP, MYRFL, MYRIP, NALCN, NAV1, NCR1, NDUFA11, NDUFS4, NDUFV2, NECAP2, NEK4, NELL1, NET1, NFXL1, NIBAN2, NIPAL1, NIPAL2, NIT1, NKAIN3, NLE1, NLGN1, NLRP5, NLRP6, NMRK2, NOL9, NOS1AP, NOVA2, NOX3, NR3C2, NRG1, NRG3, NRXN2, NSMCE2, NT5C2, NTPCR, NTRK1, NTSR1, NXN, ODAD3, OLAH, OLFM1, OSBPL2, OSBPL5, OTP, OVCH1, OXR1, P4HA1, PACS2, PAFAH1B1, PARS2, PAX5, PBX1, PCBP2, PCGF3, PCNA, PDCD2, PEBP4, PFKM, PGLYRP2, PGS1, PHACTR3, PHF20, PHYHIP, PIAS4, PIGS, PIP4K2C, PIP5K1B, PIP5K1C, PITPNA, PITRM1, PKD1L1, PKP2, PLA2G4C, PLAGL1, PLCG2, PLEKHN1, PLXDC1, PLXNC1, PNPLA7, POLE, POLN, POLR2E, POLRMT, PPFIA2, PPFIBP1, PPIL2, PPL, PPM1L, PPP1R14C, PPP1R16B, PPP1R8, PPP4R1, PRDM6, PRKAG2, PRKG1, PRKG2, PRLR, PRMT1, PRMT8, PRPF40B, PRPSAP2, PRR13, PRR5, PRR5-ARHGAP8, PRRX1, PRTN3, PSD4, PSMD7, PSMD9, PSME3, PTEN, PTGFRN, PTGR2, PTPN2, PTPRE, PTPRG, PTPRO, PTPRT, PXDN, RAB11FIP3, RAB18, RAB31, RAB5B, RABGEF1, RAD51AP1, RAD9B, RAI1, RALBP1, RALGAPB, RANBP3, RAPGEFL1, RASA3, RASSF6, RBFOX1, RBFOX3, RBMS1, RBMS2, RCN3, RILPL1, RIMS1, RINL, RIPK1, RNF217, RPL37, RPS10, RPS10-NUDT3, RPSA2, RSPH10B, RUFY3, RUNDC1, SAMD4B, SBF2, SBNO1, SBNO2, SCAF11, SCARA5, SCARB1, SDCCAG8, SDK1, SEMA5A, SEPTIN11, SEPTIN5, SESN3, SETX, SF3B1, SH3BP4, SH3RF1, SH3YL1, SHC4, SHE, SHISA6, SHLD1, SLC17A7, SLC22A12, SLC22A23, SLC25A33, SLC32A1, SLC39A11, SLC44A2, SLC6A11, SLC6A19, SLC7A7, SLCO1B3, SLFN12L, SLFN5, SMAD4, SMARCA4, SMARCC1, SMCHD1, SMOX, SMPD3, SMYD3, SNED1, SNTB2, SORCS2, SORL1, SPAG17, SPART, SPATA22, SPG7, SPHKAP, SPMAP1, SPMAP2, SPOCK3, SRRM3, SSPN, SSU72, ST6GALNAC3, ST8SIA1, STAC2, STAP2, STARD7, STAT5A, STK3, STX16, STYX, SUMO3, SUPT16H, SV2C, SYCE2, SYNJ2, SYNRG, SYT14, SYT15, SYT3, TAB2, TACC2, TAF15, TAF4B, TAFA2, TARS3, TASP1, TBC1D14, TBC1D16, TBC1D3, TBC1D3F, TBCA, TBK1, TBXA2R, TCF4, TCF7L1, TEDC1, TENM2, TESK2, TFPI, TFRC, TGFB1, THAP4, THSD7A, TIMELESS, TJP2, TLE2, TMEM101, TMEM204, TMEM220, TMEM91, TMEM98, TNNT1, TNPO1, TOM1L2, TPGS1, TRIP10, TRMT1, TROAP, TRPC4AP, TRPC6, TRPM4, TRPM5, TSKS, TSPAN14, TSSC4, TTC33, TTC38, TTC6, TTLL8, TUBB6, TULP4, UBE2Q2, UBP1, UBXN6, UIMC1, ULK2, ULK4, UNC45B, USP42, USP45, UST, UTP4, VAT1, VAV2, VCAN, VNN1, VPS26A, VPS35, VPS53, WDR18, WDR7, WIPF1, WSCD1, XKR6, YAE1, YAF2, YIPF1, YTHDC1, ZBTB20, ZBTB35, ZBTB7A, ZC3H18, ZFP30, ZFP41, ZFPM1, ZFYVE28, ZMIZ1, ZMPSTE24, ZNF12, ZNF160, ZNF177, ZNF222, ZNF223, ZNF253, ZNF26, ZNF3, ZNF317, ZNF366, ZNF383, ZNF385D, ZNF423, ZNF430, ZNF438, ZNF439, ZNF441, ZNF527, ZNF559, ZNF559-ZNF177, ZNF564, ZNF585A, ZNF585B, ZNF595, ZNF615, ZNF709, ZNF763, ZNF772, ZNF773, ZNF787, ZNF790, ZNF829, ZNF875, ZSCAN21
